Paper: PMC9774892
Source: Rummagene, which extracts columns of genes from supplementary tables. Genes are given as human symbols even where the study used another organism, and not in the table's order.

Column: animals-12-03462.pdf-1-Gene
Genes (11): ACTB IL6 FABP2 GAPDH TJP1 LITAF AMY2A MUC2 SOD1 CAT HMOX1
